Paper: PMC5739677
Gene lists read by software from the paper's tables and supplementary files (Rummagene). Names were converted to human gene symbols, whatever the organism studied; row order is not kept.

Column: oncotarget-08-105761.nxml--Abbreviation
Caption: the pooled serum protein sample, we identified a total of 329 proteins, of which 1**4**  Summary of ratios, unique peptides, SC (%) and protein score of the 28 DEPsLKD/INCLGALS3BP-FN1CPA2MC1QBSERPINC1CFHC3THBS1F5PON1APOEITIH1C9ITIH2LBPPLGVTNCLUPZPAPOA1F2C4BPASERPINA1APOA2
Genes (25): CLU, F2, VTN, CFH, LGALS3BP, F5, ITIH1, THBS1, A2M, PON1, CP, APOA1, PZP, APOE, LBP, C3, ITIH2, SERPINA1, C1QB, C9, C4BPA, PLG, FN1, SERPINC1, APOA2
